Source: Rummagene, which extracts columns of genes from supplementary tables. Genes are given as human symbols even where the study used another organism, and not in the table's order.

Genes (5): ANAPC5, CDC23, ANAPC15, APC2, CDC27
Column: elife-100821-supp1.docx-0-Protein

Genes (5): ANAPC13, CDC26, CDC16, ANAPC10, ANAPC11
Column: elife-100821-supp1.docx-1-Protein

Genes (12): ANAPC16, ANAPC11, CDH1, CDC16, CDC26, ANAPC13, ANAPC5, CDC23, CDC27, ANAPC10, ANAPC15, APC2
Column: elife-100821-supp1.docx-2-Human_ortholog

Paper: PMC11473103
